Paper: PMC11992024
Gene lists read by software from the paper's tables and supplementary files (Rummagene). Names were converted to human gene symbols, whatever the organism studied; row order is not kept.

Column: 41467_2025_58369_MOESM9_ESM.xlsx-human_orthologs-Supplementary_data_7_List_of_human_genes_in_the_IIT_signature
Genes (18): ADORA2A FURIN PIM2 CD7 FRMD4B SETBP1 CCR5 PTPRE GZMB TRERF1 SYTL3 RBM47 MCTP2 GBP2 P2RX7 GZMA SULF2 KLRG1
